Gene lists read by software from the paper's tables and supplementary files (Rummagene). Names were converted to human gene symbols, whatever the organism studied; row order is not kept.

Genes (985): XPO1, CFH, STMN1, RAD51AP1, CCNF, NETO2, PDE1C, CENPM, USP16, RASA4B, FANCI, COL15A1, CCNE2, PRR7, PRPF39, EMILIN1, CKS2, FBXL16, HAT1, CSRP2, CDC20, SPRR2D, THBD, KIF18B, GINS2, BLM, RBL1, ESPL1, DKK1, BUB1B, APCDD1L, SPSB1, HES4, KRTAP2-4, LIPG, MAP1LC3B2, PRR16, ATP1B1, TGFB2, C1R, NEXN, FANCG, ARHGAP11A, FBN1, KIF11, ITGBL1, ADGRE5, TRIM6, SERPINA9, MASTL, PHTF2, F3, RFC3, RACGAP1, ZSWIM6, RAD51D, ZWINT, ENTPD3, BPGM, CENPU, COMMD3-BMI1, TCF19, MEST, TROAP, PCOLCE, MYBL1, IL12A, GREM2, COL3A1, CCNA1, AMPD3, FOXQ1, HMGN3, SLC18B1, TMEM158, RAMP1, PLK4, DUSP8, TNFAIP2, GCH1, ARHGAP11B, LYPLA1, CHST2, FBXO5, GPC6, GTSE1, CCNA2, CCND2, SACS, PLEKHM1, QPCT, ULBP1, BTN2A2, HTRA3, H1-2, H2AC25, BSCL2, PRPS1, DOCK4, PTGS1, PENK, APOD, FBLN1, SLC16A6, PPP1R12A, NTF3, KCNJ15, ECT2, RGCC, DNAJC9, UBE2T, TMEM204, PAWR, PRDM1, CCDC80, EFEMP1, KRTAP2-3, H3-3A, RAB43, AHNAK2, ENC1, CDH6, TNFRSF10B, TK1, DIAPH3, RGS16, PGM5, FOLR3, KIFC1, RGS20, KRTAP2-2, ARHGEF3, NID1, TNFRSF10D, RFLNB, CSE1L, CST4, CBX1, DUSP5, VWA5A, HMGN2, RELN, ITGA4, ABCA3, ORC1, CENPF, DTX4, BIRC2, PLK1, PSAP, CAMK2N1, PTPRU, OCIAD2, GRK5, DUT, CST1, MCM6, RICTOR, RAB31, CBR3, FANCD2, CDKN1B, TRIM59, HMGB2, ATAD2, SOD2, DHRS7, NFIX, BRIP1, PLK3, CRIM1, SAPCD2, HNRNPDL, SERPINB4, CXCR4, RHNO1, C4orf46, KIF20B, MET, SPAG5, TMEFF1, WLS, PDGFRB, SEPTIN7, COL6A3, SQOR, AEBP1, KRT17, NRG1, CD36, OLFML3, HPCAL1, FST, TTC9, SLC8A1, EREG, ENPP1, NCAPH, H2BC21, RBBP7, CYP3A7, MKI67, SPRR2A, VCAN, DPYSL3, SPRED2, LMO7, LOXL1, CCL3, SMAD1, INCENP, CXCL2, CTXN1, MEIS3, SYNJ2, PLA2G4C, ALOX5AP, CPNE2, TRPM8, ARSG, POC1A, ADD3, EFS, SCLT1, SLC20A1, G2E3, MAP1S, RNF128, MSH2, DCN, NSD2, WNT7B, SNCB, CERKL, CDT1, HNRNPD, RFC5, CDKN2A, KNTC1, CDC6, PRR11, MBNL2, SOX17, PTTG1, FGGY, VGF, PTMS, CMKLR2, MICOS10-NBL1, SPC24, POLA1, SNCA, EXOSC4, KIAA1217, NDC1, PGPEP1, KIF5B, NCAPD2, FAM222B, PDE5A, ACP5, ASPM, ROBO4, EXOSC9, COL11A1, OAZ3, TOP2A, BDKRB2, SANBR, SAT1, EDIL3, PODXL, FAP, SLC2A11, ZC3H12A, CYP2S1, OTUB2, CLDN1, TBXAS1, MMP10, MCM5, PSRC1, SLC6A15, MCM4, KIF23, ZNF438, SPC25, LPIN1, CASP4, TSGA10, S100A4, PDGFRA, CDK2, TNIK, PRRX1, ID1, DSN1, UTRN, NEFL, CSF2, CEP55, KNSTRN, MMP17, SRGAP2B, CA12, TMEM130, RAC2, PRRX2, CABYR, SPDL1, TIMELESS, ODC1, PYCR1, DDAH2, PPIP5K2, LZTS1, LCE3D, GINS4, ITGA7, TMEM154, PCNA, UQCC5, KPRP, PSG5, SHCBP1, SGCE, ARNT2, FANCA, CHAF1A, MCM10, MFAP4, PTGER2, EPHX4, KCTD12, CCL20, CPAP, SGO1, CENPO, PRKX, LRRC40, MLKL, NPC1, LHFPL2, RPS6KA2, CRLF1, DPP4, ERGIC2, STAG1, BIRC5, SPOCK1, BST1, TRIB1, CES1, SLIT2, PITPNC1, ADCY3, TMEM156, ASB2, HLTF, MCUB, RPL39L, LCE2A, CD109, RIPK2, QPCTL, RFPL4AL1, DYRK3, RIF1, PBK, KIF14, DLGAP5, NRIP3, MND1, PVR, OXTR, BARD1, ITGAV, POLE, CKAP2, CXCL8, HNRNPH1, TJP2, PHETA2, APOBEC3B, DDIAS, EHF, SACK1D, PLS3, RRM1, TMPO, DDIT4L, BMP2, ICAM1, ZNF710, FAM162A, ADAMTS14, GPD2, MAN1A1, LIG1, ANGPTL4, CCDC14, UBE2C, BHLHE41, AREG, AURKB, PI3, MAFF, ATP13A2, MCM8, RASA4, ASPHD1, USP1, TMSB15A, PCLAF, BCL2A1, DCHS1, CAMK1G, IER3, HRAS, SERPINB2, HAUS3, CEP135, TRAIP, NRROS, CHRNA1, CDCA5, NUF2, GPR75-ASB3, RAB6B, CCR1, UACA, TNP1, SEMA3F, CEP78, NASP, BHLHE40, HAUS4, CTDSPL2, MZF1, FKBP11, DYNC2I2, GDF15, NDP, DCK, KIF18A, LCE2C, POLD1, KLF2, NEGR1, ETAA1, NR3C2, KRTAP2-1, FMN2, ZNF385A, NEK2, CCDC85B, EXD3, AMIGO2, RFC2, RECK, GINS1, DNMT1, TNFRSF21, NDC80, CCDC85C, FEN1, MARS2, RRM2, TPR, CDCP1, CCNB2, IL6ST, ARRDC4, NUP35, POLQ, ASF1B, ACP7, HSPB6, MIS18BP1, PDPN, PAMR1, ATP6V0C, H2AJ, DCLRE1B, APLN, XRCC3, GMIP, TRIP13, CENPQ, QPRT, PPP1R16A, NEMP1, CXCL6, SV2A, PSIP1, DPYD, POLE2, MREG, LZTS3, NRGN, EEIG1, FLRT3, RFC1, SOD3, FAM111B, WDHD1, RAD51, CCNB1, LRRCC1, TPX2, LCP1, HES1, TNFSF15, MRGPRF, ANGPT1, BUB1, IL13RA2, RHBDF1, DBF4, SUGCT, SPNS2, KTN1, NTSR1, PCDH10, CLSPN, TUSC2, POU2F2, GPR153, HSPA1B, PMAIP1, MIS18A, PLAU, LIF, APPL2, PRPS2, NCAM2, PFKFB4, MRGPRX4, HNRNPA2B1, SVIP, PRC1, SULF2, ZNF367, AXL, BDNF, KIF20A, HMGB3, COL1A2, FERMT2, ERBIN, PLEK2, CYBRD1, SPRY4, HJURP, PTGER4, TRIML2, PKMYT1, KIF22, BEX1, ANLN, RGS3, TMEM132A, ABCA1, KIF15, RFC4, NUCKS1, TRIB3, AURKA, F2RL2, CEMIP, PKN3, TIMP3, CDC25A, ARC, NCAPG, MTFR2, JCAD, NFKBIZ, PKIB, UPP1, TOPBP1, MYOF, STAG2, PIF1, LBH, EMP2, FSTL1, CCL2, MCTP1, FZD7, KCNJ2, APLP1, CHEK1, CASP8AP2, CDK1, MAD2L1, CIDEA, MOAP1, SCN9A, OIP5, PRSS12, CDC45, MAP1LC3B, PSG2, TNFAIP3, MAP3K10, ATP6V0A1, PSMC3IP, BGN, FKBP5, CCN1, COL12A1, CEP170, LCE2D, CDC42EP2, LCE2B, SUSD6, MEIS1, PHF19, CHAF1B, SPATA18, MINDY1, CTNNAL1, TNIP1, KAZALD1, SERINC2, HNRNPA1, NPTX1, IQGAP3, UHRF1, SVIL, ANKRD37, TENM3, RBBP8, PEAR1, TMEM119, HSP90AA1, MILR1, RGS4, ANOS1, EEF1A2, ZFYVE28, STC2, CDH2, DBNDD1, MSX1, ANKRD28, OBI1, DUSP4, PCDH18, ALCAM, NREP, CORO2B, COL10A1, GJA1, XRCC2, CYSTM1, C1S, ATP10A, COL1A1, FANCB, CTSS, ZNF22, SHANK1, CENPE, TSEN15, SCUBE3, TMEM47, NAPRT, EFEMP2, PAICS, MYCT1, FANCL, KNL1, HCLS1, EME1, POLD3, IRAK2, NUPR1, MCM2, CENPW, CENPN, HAUS6, IL1B, PIK3CD, SP140, ZWILCH, SLC2A6, CKS1B, FKBP1A, ESCO2, TSPAN13, PNPLA3, RECQL4, ELMOD1, JAG1, C1QTNF1, MYBL2, COL5A2, LIPH, FN1, EXO1, SULF1, P4HA3, IFITM2, CLK1, OXCT1, SMC2, NEDD1, GAS2L3, CENPH, CDCA7, C2CD2, PRSS3, KRT34, CHRM2, HSPA1A, ADAMTSL1, FLT1, CASTOR1, DTL, TAGLN3, TNFRSF10C, RBMX, NPR3, MCM3, CAVIN4, DGAT2, KCNC4, PTK7, ABTB3, PHLDA1, KYNU, LMO4, HNRNPH3, MELK, PAQR4, MMP12, IRGQ, TMTC1, CHCHD10, CDC7, LDAF1, RAD54B, DDX11, RAB3A, TMCC1, RASD1, TACC3, CDC25B, CEBPB, CEBPD, GALNT10, PELI1, PARPBP, MSH6, P2RX5, CHTF18, LDB2, CDC25C, PPP2R5B, SLC38A2, GPSM2, CLMB, ELN, CDKN2C, H2AX, BORA, SPRY2, PTN, ACP3, IL1A, CIART, NKAIN1, SMC4, FZD6, TOP2B, HAUS8, DSCC1, CLEC2B, CEP70, FAM111A, CXCL12, DERA, MYOZ2, LCE1F, SRGAP2C, LRP11, CENPK, BTG2, DNA2, NQO1, TMEFF2, TRIM55, DNER, WDR62, NCAPG2, TMTC3, CXCL5, ANP32E, IFITM1, C1orf54, DHFR, JADE1, DUSP6, PLXDC2, CLBA1, BATF, SKA1, SUSD5, CALHM2, CDCA8, NTNG1, PDLIM4, CDKN1A, KIF2C, STIL, PHGDH, CDH4, MMP7, HIRIP3, NR2C2AP, NEIL3, H2BC11, FZD2, E2F1, LBR, RNASEH2A, CXCL1, KCTD13, IMPA2, HMGB1, DTX2, RAD21, SAA2, SMCHD1, EZH2, MMP3, MBNL1, SLFN11, TNFRSF1B, CENPI, CLN8, SMC5, GPX8, ERRFI1, KIF4A, FOXM1, GK, SKA2, TRPV2, PRIM1, LCE1E, GPR68, CXCL3, DKK2, RMI1, SCARA3, ID2, PMEPA1, NRM, HK2, CDCA2, HAO1, C3, MRGPRX3, IGFBP6, IL6, GMNN, DEK, CNIH3, CIP2A, GBP1, CDCA3, ID3, PCOLCE2, HELLS, ERCC6L, E2F7, RAD54L, PREX1, NUSAP1, SMO, GFPT2, OLFML2B, CYFIP2, CENPA, HMMR, SIK1, ORC6, LAMC2, CSF3, CYP1B1, PSG7, LPAR1, SKA3, TMCC3, DEPDC1, DOK5, SH3RF2, SH2D4A, SRD5A3, GBP3, PIMREG, RFWD3, TTLL5, SAA1, NUCB2, NEK7, KCNK2, MMP15, DEPDC1B, PKDCC, CDKN3, LCE3A, CHI3L1, PLEKHA4, POGLUT3, CAV1, TMEM200B, CCDC88A, HSD17B11, SERPINF1, CITED4, PHETA1, CKAP2L, CHRDL1, DONSON, SRGN, STXBP1, BAMBI, TEK, TMEM171, NMI, SMC3, RNF5, RRAD, SPP1, CD163L1, LMNB1, NCAPD3, BRCA1, TM4SF19, RFPL4A, H2AZ1, GREM1, PSTPIP2, CCK, LARP7, TMX4, EXOSC8, L1CAM, SLC43A2, SCG2, MMP1, SERPINE2, MCM7, TXNDC17, PLAC9, SKIC3, NUDT14, SGO2, EPHA4, MYO1D, CDK17, COL16A1, MXRA8, CXADR, TTK, SCARB1, F11R, MAPRE3, ITPKA, CDKN2B, DOCK10, THBS1, ASAP3, PRUNE2, TYMS, FANCE, POC1B, GABARAPL2, XRCC4, ITGA11, STC1
Column: 42003_2022_4369_MOESM5_ESM.xlsx-gomap_genes-OutID
Caption: sequencing (RNA-seq) using pre-senescent and senescent human diploid fibroblasts (HDFs; Supplementary Data 1 and **2**)  Supplementary Data 2

Genes (986): SANBR, PCDH10, CRLF1, EXOSC4, CTNNAL1, UBE2T, MCM10, ITGA11, INCENP, CDCA2, SLC20A1, SPAG5, ICAM1, P4HA3, KRT34, LMNB1, CDC45, PRR7, CSE1L, ATAD2, CASP4, TRIML2, UHRF1, KIF18A, SH3RF2, CPAP, MYBL1, TMTC1, ADAMTS14, HMGB2, SMC2, DBNDD1, NCAM2, GMNN, HIRIP3, PDLIM4, OXTR, FKBP1A, SQOR, ATP6V0C, DEPDC1B, MAD2L1, ATP1B1, DBF4, CXCL1, NAPRT, RFPL4AL1, CXCL2, CHAF1A, POC1A, SPRY2, NDC1, SLFN11, BSCL2, CENPQ, POGLUT3, CITED4, DUSP5, BHLHE40, C2CD2, EFEMP1, KIF14, FEN1, CBR3, IL6, TNIP1, PTPRU, CXCL12, BIRC2, SACK1D, HTRA3, HMMR, CENPO, DUT, PHF19, PYCR1, ADAMTSL1, DDIAS, EDIL3, TSEN15, ROBO4, KTN1, BLM, HNRNPH3, MTFR2, C1S, LCE2D, SMCHD1, FOXQ1, NID1, TK1, CXCR4, KIF4A, GPSM2, NUDT14, OTUB2, DSN1, S100A4, SGO2, ZNF367, OXCT1, ASB2, CHEK1, CYBRD1, THBD, IRGQ, FMN2, DDIT4L, TOPBP1, CENPI, TNP1, LIPG, DOK5, WDHD1, ACP7, CENPK, COL12A1, CKS2, VWA5A, KRTAP2-4, C1QTNF1, TROAP, CKS1B, MYBL2, SPP1, LBH, MELK, RBMX, POLQ, CYP3A7, UACA, NEMP1, HSPB6, ARHGAP11B, ORC1, TRAIP, JAG1, FOXM1, HNRNPA1, CENPF, KIF23, ARHGEF3, ERGIC2, DKK2, NTSR1, DDAH2, RFLNB, CDKN2C, NEFL, PMAIP1, KIF20A, ADD3, TUSC2, TNFAIP3, SNCA, TCF19, CSF2, SMAD1, GJA1, CYP2S1, GMIP, CHRNA1, PKN3, ZWILCH, AXL, CDC7, MCM5, SIK1, ANLN, MMP1, PRRX1, VGF, CAV1, BAMBI, CST4, AURKA, EFS, RFC3, ARC, NEIL3, STC1, SERPINB2, CST1, DPYD, APOBEC3B, HMGB3, JADE1, WNT7B, PMEPA1, CLEC2B, RAB6B, CSF3, CSRP2, NUF2, HAUS6, CDCA3, PSG2, GREM1, RRM2, SLC43A2, HNRNPD, BTG2, MMP7, MET, MBNL1, CDKN1B, ANGPTL4, HRAS, TRIM55, STMN1, XRCC2, EMILIN1, POLE, DHRS7, FANCG, CYSTM1, PIMREG, DTX4, PDGFRA, TRIB3, HMGN2, TTC9, RGS16, NCAPD2, C4orf46, MCM6, NRIP3, RAB43, LCE2C, RECK, TMEM119, PCDH18, CDC25A, RGCC, CPNE2, ERBIN, SPSB1, FANCE, MARS2, SLC18B1, ASF1B, ABCA1, TACC3, IQGAP3, KIFC1, CCL2, EHF, ARHGAP11A, RFC5, LIPH, MIS18A, PLK3, TRPV2, BORA, PRR16, CALHM2, USP1, FLRT3, LOXL1, AREG, APOD, ACP5, PELI1, SAA1, NQO1, ZFYVE28, CDH6, ASPHD1, NPC1, USP16, ESCO2, MREG, TYMS, CDC42EP2, NEDD1, TAGLN3, F2RL2, RASA4, PHETA1, NUPR1, PSTPIP2, PSG5, BUB1B, SHCBP1, BDNF, EFEMP2, VCAN, LBR, POLA1, PPP1R16A, MIS18BP1, PAICS, TMEM171, MEIS1, DNAJC9, RNF128, PHLDA1, CORO2B, MRGPRX3, PNPLA3, NCAPH, CDC25B, IMPA2, DTX2, RASD1, ITGA7, RAB31, TRIB1, HSPA1A, TNFRSF1B, CDH2, COMMD3-BMI1, PTN, CLN8, ERRFI1, AEBP1, ODC1, PSMC3IP, GINS1, MOAP1, PCLAF, DLGAP5, MCTP1, EXOSC8, TSGA10, RFPL4A, RAD51, MAFF, ALCAM, PTMS, NEK2, SMC4, TMCC1, KCNK2, SUSD5, MYOF, GPD2, IL1A, TNFRSF10C, RRAD, TENM3, PLEK2, HAUS3, PAQR4, FAM222B, CENPE, DYRK3, TNFRSF10D, NRROS, HES4, IFITM1, DGAT2, ECT2, CXCL3, OIP5, CAMK2N1, CENPN, NCAPG2, PEAR1, KIF5B, SULF1, QPCTL, LMO7, PPP1R12A, CDK2, FKBP5, SP140, KNTC1, CES1, ULBP1, TRIM59, TMEM132A, EME1, FAM111B, CABYR, KLF2, TM4SF19, GDF15, PIK3CD, DERA, WDR62, SPOCK1, PARPBP, PCOLCE2, STAG1, ZNF22, DCHS1, CYP1B1, ID1, RIF1, CDKN1A, LMO4, SGCE, MASTL, KNSTRN, RELN, DEK, AMIGO2, AURKB, ENPP1, CHRM2, CCND2, ITGA4, ZNF385A, LCE2A, PRC1, FAM162A, TOP2B, TTK, H2BC21, DUSP8, G2E3, TNFAIP2, FANCI, P2RX5, SOX17, CCL3, H2AC25, PVR, MYO1D, KIF18B, MFAP4, COL1A1, ATP13A2, H2AJ, PRPS2, ARNT2, MRGPRF, ZSWIM6, OLFML3, PKDCC, ALOX5AP, SPC25, STAG2, PITPNC1, SCG2, C1orf54, RASA4B, SAT1, PHETA2, GCH1, HAO1, RHNO1, TIMP3, MCM7, MILR1, SRGN, RBBP8, SKIC3, HK2, PKIB, PLAC9, LARP7, FBN1, STXBP1, SCARB1, CEP170, NSD2, FZD7, SPATA18, MBNL2, TNIK, SKA3, OAZ3, LCE1E, DUSP4, MMP10, MSH6, KCTD12, IGFBP6, KRTAP2-2, CDKN3, BTN2A2, PKMYT1, FERMT2, GINS2, MAP1LC3B2, AMPD3, DNA2, F11R, KIF20B, TMEM158, CIDEA, CXCL5, FANCB, QPRT, TMEM154, CHST2, HSP90AA1, PHTF2, EZH2, LCE1F, MMP17, ERCC6L, SLC16A6, NETO2, GTSE1, CEBPD, HJURP, PRPS1, E2F1, H2AX, CDT1, SLC2A6, SHANK1, STIL, NUP35, MSH2, MMP3, BRCA1, POC1B, CD36, PCNA, NPR3, PCOLCE, MAN1A1, SAPCD2, TPX2, HLTF, CERKL, CTXN1, CDCA5, AHNAK2, KPRP, RGS4, KYNU, SLIT2, PSIP1, UQCC5, STC2, BHLHE41, CLK1, GBP3, ORC6, GAS2L3, TOP2A, SCN9A, SERPINE2, RACGAP1, IL12A, SRGAP2C, EEF1A2, TNFRSF10B, LIG1, SVIP, KNL1, DHFR, MXRA8, GPR153, DCLRE1B, CCDC14, RGS3, LZTS1, DDX11, SLC38A2, COL11A1, UPP1, TMPO, PRR11, SOD3, TMEM204, RFWD3, RAB3A, RHBDF1, BUB1, KAZALD1, HAUS8, RICTOR, RAD51AP1, TMEM200B, NEK7, CYFIP2, CCK, KCNJ2, EXD3, CCDC80, CCNB2, EMP2, NKAIN1, LRRC40, KIF22, CD163L1, PLA2G4C, DKK1, CFH, COL10A1, RBL1, ADCY3, KCNC4, CASP8AP2, GFPT2, TMEM47, TMSB15A, XPO1, PLK1, DCK, TPR, CDC20, CEP70, PTGER2, COL5A2, MINDY1, PRDM1, DPP4, PRUNE2, ID3, RNASEH2A, PFKFB4, NUSAP1, TJP2, PLAU, KIF15, PRSS3, CDK1, MICOS10-NBL1, CLBA1, UTRN, SAA2, KCNJ15, H2BC11, JCAD, CCR1, CDC25C, ITPKA, DPYSL3, PRSS12, GPC6, RFC1, CDKN2B, CXCL6, CKAP2, SUGCT, FSTL1, PLXDC2, HMGB1, ATP10A, NASP, DEPDC1, MSX1, PDPN, MAP1S, ENTPD3, CDCA8, ANKRD37, PPP2R5B, HAUS4, PDGFRB, NFKBIZ, CCNA2, H3-3A, POU2F2, NUCB2, APLN, CDC6, NR3C2, BIRC5, TSPAN13, FLT1, CTDSPL2, RMI1, MMP12, GPX8, CAMK1G, BDKRB2, CDKN2A, ENC1, RIPK2, C1R, RECQL4, FGGY, CCL20, CHAF1B, SMO, EXO1, PSG7, NDC80, MAPRE3, FST, FKBP11, GPR75-ASB3, NPTX1, DONSON, ID2, OLFML2B, NTNG1, POLE2, CBX1, SERPINB4, MCM4, NTF3, NFIX, TNFRSF21, BPGM, PENK, CIART, RAD21, CCDC85C, PTTG1, HAT1, RPL39L, FZD6, PHGDH, ANGPT1, F3, CASTOR1, XRCC4, PLEKHM1, HELLS, RAMP1, CA12, COL1A2, SNCB, FANCA, CENPM, CEP78, COL16A1, PIF1, PLK4, ITGAV, MCM3, FN1, CHCHD10, ETAA1, HSD17B11, KIF2C, MCM8, SLC2A11, OCIAD2, CCDC85B, PBK, UBE2C, CLDN1, LIMS4, ACP3, DCN, HES1, NCAPG, CCN1, ABTB3, LCE3A, CLMB, HSPA1B, HPCAL1, C3, GALNT10, LIF, BEX1, GPR68, FANCD2, OBI1, CEMIP, CCNF, MCM2, FAM111A, GK, IER3, RPS6KA2, TBXAS1, KRT17, KRTAP2-1, LDAF1, TNFSF15, BATF, CDCP1, MMP15, CIP2A, PRRX2, XRCC3, TMTC3, HNRNPA2B1, DTL, L1CAM, HNRNPDL, EXOSC9, NEXN, PLS3, PDE5A, GINS4, ANP32E, TRIM6, COL3A1, SH2D4A, SV2A, PAWR, LDB2, APPL2, CENPH, MND1, ZC3H12A, PREX1, ZWINT, TXNDC17, GABARAPL2, SKA1, TMEFF2, SKA2, ARSG, IL6ST, NUCKS1, EREG, MLKL, PTK7, H1-2, CCNA1, CCDC88A, TMEM156, PTGER4, LCE2B, NDP, CHTF18, RRM1, SEPTIN7, BST1, LPAR1, LZTS3, ARRDC4, PTGS1, SGO1, SERPINF1, PAMR1, CDCA7, ZNF710, BRIP1, KRTAP2-3, NRG1, LRRCC1, RAC2, ANKRD28, IFITM2, LRP11, GREM2, CDK17, HNRNPH1, CTSS, IRAK2, SERPINA9, PSRC1, MEIS3, NMI, MYOZ2, PRPF39, FAP, GBP1, SPC24, CAVIN4, SEMA3F, CHRDL1, FZD2, ASPM, DNMT1, E2F7, EPHA4, PGPEP1, LCE3D, NEGR1, HCLS1, GRK5, POLD3, CRIM1, TMX4, BGN, CEP55, PSAP, DUSP6, RBBP7, SULF2, TEK, SPDL1, SMC3, CDH4, MAP3K10, WLS, DOCK4, PRKX, POLD1, NRGN, EPHX4, FOLR3, CMKLR2, DNER, COL15A1, MZF1, ATP6V0A1, ELMOD1, HMGN3, TTLL5, KIF11, PPIP5K2, RAD54B, TRIP13, TMEFF1, ABCA3, APLP1, IL1B, PI3, NREP, RAD51D, DYNC2I2, ESPL1, RAD54L, DIAPH3, TRPM8, LYPLA1, SERINC2, FBLN1, MEST, TMCC3, CCNE2, CENPW, ASAP3, NR2C2AP, SCLT1, KCTD13, NCAPD3, DOCK10, BCL2A1, H2AZ1, SYNJ2, RGS20, APCDD1L, BARD1, SLC8A1, PGM5, SRGAP2B, DSCC1, CKAP2L, LCP1, CHI3L1, COL6A3, SPRED2, FANCL, SCARA3, SOD2, FBXL16, QPCT, CXADR, ADGRE5, ZNF438, MAP1LC3B, TGFB2, CLSPN, SVIL, SPRY4, ITGBL1, NRM, SPNS2, CCNB1, IL13RA2, MCUB, PRIM1, SPRR2A, LHFPL2, FBXO5, RNF5, LAMC2, SRD5A3, CXCL8, SACS, ANOS1, PODXL, CD109, BMP2, ELN, CENPU, PDE1C, KIAA1217, SPRR2D, MRGPRX4, CEP135, SCUBE3, CENPA, MKI67, EEIG1, SMC5, THBS1, RFC2, LPIN1, CEBPB, TMEM130, SLC6A15, MYCT1, PLEKHA4, SUSD6, RFC4, TIMELESS, CNIH3
Column: 42003_2022_4369_MOESM5_ESM.xlsx-gomap_genes-Gene_Symbol
Caption: sequencing (RNA-seq) using pre-senescent and senescent human diploid fibroblasts (HDFs; Supplementary Data 1 and **2**)  Supplementary Data 2

Paper: PMC9797495 (part 3 of 3)
